Paper: PMC13510147
Source: Rummagene, which extracts columns of genes from supplementary tables. Genes are given as human symbols even where the study used another organism, and not in the table's order.

Column: v1.xml-Table_1-PG_ML_1_2
Genes (14): CCL2, CCL5, CXCL10, EGF, IFNA1, IL10, IL13, IL17A, IL18, IL2, IL4, IL5, IL6, VEGFA
